Paper: PMC7818939
Gene lists read by software from the paper's tables and supplementary files (Rummagene). Names were converted to human gene symbols, whatever the organism studied; row order is not kept.

Column: 13020_2021_Article_423.nxml--Target
Caption: identified affected by cholangiocarcinoma and regulated by YCH, ZZ and DH (Fig. 3; Table **2**)  Information for candidate targets from compounds of YC, ZZ, DH herbsGSTP1NFE2L2NQO1PARP1AHRNR1I3CHEK2CLDN4PPARAPPARDHSF1CRPSPP1RASSF1E2F1CD40LGIRF1ERBB3HK2GSTM1MAPK8SLPIADH1CMAOA
Genes (24): BAX BCL2 CALM1 CASP3 CASP8 CASP9 CCNA2 CHEK1 CHRM3 ESR1 F2 F7 GABRA5 GSK3B JUN MAPK14 NOS2 NOS3 PGR PIK3CG PRKCA PRSS1 PTGS1 PTGS2

Column: 13020_2021_Article_423.nxml--Target_1
Genes (24): AKT1 BCL2L1 CCND1 CDKN1A EGF EGFR ELK1 F10 IL10 IL6 MAPK1 MMP1 MMP2 MMP3 MMP9 PLAU PON1 RAF1 RB1 RXRA TGFB1 TNF TP53 VEGFA

Column: 13020_2021_Article_423.nxml--Target_2
Genes (24): ABCG2 ALOX5 BIRC5 CCNB1 COL1A1 CXCL8 CYP1A1 CYP1A2 ERBB2 HIF1A HMOX1 HSPA5 HSPB1 IFNG IL1B IL2 MPO MYC NR1I2 PPARG PTEN PTGER3 SELE THBD

Column: 13020_2021_Article_423.nxml--Target_3
Genes (24): ADH1C AHR CD40LG CHEK2 CLDN4 CRP E2F1 ERBB3 GSTM1 GSTP1 HK2 HSF1 IRF1 MAOA MAPK8 NFE2L2 NQO1 NR1I3 PARP1 PPARA PPARD RASSF1 SLPI SPP1
